Paper: PMC8804649
Source: Rummagene, which extracts columns of genes from supplementary tables. Genes are given as human symbols even where the study used another organism, and not in the table's order.

Column: Table1.XLSX-SupplementaryTable1-gene_id
Caption: Click here for additional data file
Genes (139): ABCC3, ACP5, ADAMTS2, ADAMTS7, ALDH1A3, ALOX15, ANKRD34C, ANKRD55, ANXA8L1, ARMC3, AURKB, BARX1, BNC1, CD19, CD248, CD300LG, CDX2, CILP2, CNPY1, COL15A1, COL1A1, COL1A2, COL28A1, COL2A1, COL3A1, COL5A1, COL6A2, COL6A3, COMP, COX6B2, CRABP1, CTXN3, DAO, DGKK, DHRS2, DLX3, DMBX1, DTHD1, EBF2, EBF3, EFHC2, EGFL6, FGFBP2, FOXD2, FZD2, GATA6, GLP1R, GPR50, GRM4, H2AC11, H2AC13, H3C10, HES2, HES7, HMX2, HOXC4, HSD11B2, IGF2, IGF2BP1, IGF2BP2, IGSF1, IRF4, ITPRID1, KAZALD1, KCNS1, KRT33A, LCE1E, LGR6, LMNTD1, LMNTD2, LRCOL1, LRRC26, LTF, MAB21L2, MAFA, MAP3K19, MEOX1, MEOX2, MFAP2, MMP11, MMP9, MNX1, MYBL2, NGFR, NHLH1, NID2, NKX2-1, NKX3-2, NR5A1, NTF3, NWD1, NXPH4, ONECUT3, OTOG, PAX9, PCDHGB5, PHLDA2, PIK3C2G, PITX1, PRND, PRSS16, ROR2, ROS1, SCN5A, SCX, SFRP1, SHISA2, SHISA8, SHISAL2B, SIX2, SLC14A1, SLC14A2, SLC17A8, SLC22A31, SMCP, SOWAHB, SP9, SPC24, STAC, TBX1, TBX21, TEKT1, TESPA1, TEX11, TFAP2C, TFCP2L1, TLX3, TMC3, TMPRSS11A, TNNI1, TPSG1, TRIM7, UPK3BL1, USH1C, VAX1, WDR38, WNT11, WNT6, ZNF385B
